Source: Rummagene, which extracts columns of genes from supplementary tables. Genes are given as human symbols even where the study used another organism, and not in the table's order.

Genes (859): IRF5, RAPSN, PKD1L2, KIF4A, PPP1R1C, KCNK3, POU2F2, NUDT17, CCNB2, NPY, VSIG1, GUCA1A, DAPP1, VWCE, NOX4, GLUD2, CXCL8, NECAB2, RASA4B, PPP1R3G, TMPRSS4, DLGAP5, PROC, KIAA1328, LRRC2, ELF3, E2F2, CELF2, CYBB, FOXA1, MACC1, ICAM4, DEPDC1B, KDR, SAMD14, CAMK1G, RGS16, RERG, HILPDA, FOSB, IL17B, KLHDC8A, CGN, IL18, NXPE4, CDH1, HHIP, TM4SF4, DYNLT4, LOX, AOC3, INPP4B, ADM, PLIN2, LAMC2, SCN2B, PADI1, ACTBL2, AADACL4, SH2D3A, IL4I1, ABCG1, FGF18, OLFML1, SLC7A14, DRD4, WWC1, FILIP1, UPB1, HOGA1, TMPRSS3, RGS5, FLG, IL17RE, TIPARP, PRRX2, CD14, C1orf115, CXCL6, KRTAP2-3, SPANXB1, CABP1, LRRC17, SKIDA1, FGD3, CRISPLD2, CPEB4, ZWINT, ANKRD33B, AXIN2, FMO1, GATA4, SYNPO2, B3GNT3, FAM111B, CSTA, KIAA1671, MFGE8, DOCK8, MYBPH, NOX1, MEST, PCDHGB1, ANO3, FTH1, TCIM, SLC7A4, RFPL4B, ABCB4, CCDC120, DIRAS3, ADGRG1, DHRS2, HOOK1, BTNL3, IGFL2, NCAPH, PCOLCE, PALMD, USP40, PAG1, RAB3IL1, KCNH5, ERLN, FIBCD1, NRG4, ADAP1, RASL11B, MMP1, KIF11, KCNJ9, GALNT6, SEMA3B, MST1, GPRC5D, ASPM, ARHGAP18, HPD, CENPA, MCM10, CCNB1, SULT1B1, OLFM2, ATP6V0A4, CLEC4M, MMP7, ACTC1, SPOCK2, SFRP1, CYP17A1, OLR1, ACAN, MTUS1, ANGPTL4, GULP1, RAB3A, TM4SF1, KLHL31, PIMREG, MET, ACKR3, ERCC6L, CYGB, SRPX, MAOB, GRAMD1B, IGSF9, PROX1, SSTR1, ANO1, MYOCD, MKI67, DPF3, UPK1A, ALDOC, EFNA1, ST6GALNAC1, VGF, ANXA3, MPZL2, CDK1, COL8A1, CCL7, XRN2, SLC25A28, SAA2, AQP9, ACTG2, UNC13C, PRG2, TMPRSS6, RIMS3, PPL, DDIT4, MYH15, RASD1, ARHGAP28, ATP2A3, BUB1, COL22A1, SYT17, ANLN, CEP55, PEX5L, SGPP2, CHMP4C, SOCS1, MYH11, H4C15, NUP210, SPTB, KRT13, RASD2, EPS8L1, IL34, TCEAL5, SYT15, CHI3L1, LPAR5, OXTR, IFIT2, CPA1, CENPI, FAM78A, ITGA1, TMEM119, EREG, C6orf132, SGCA, PKP2, TC2N, P2RY6, TRDN, CDCA8, ARRDC3, KLK7, KCNK6, PLK1, ITGB4, ADCY5, HAS3, CEMIP, TRIM29, WNT5B, FST, SLITRK5, KCNA6, PALD1, KIAA1217, NT5M, GRB7, DUSP2, SLAMF9, RETREG1, KLK6, BCO2, OR4N2, VIT, PLN, COL23A1, RSAD2, ABCC3, E2F5, PACSIN1, MAGEB17, ALDH3A1, PKNOX2, ZNF761, ESAM, SLC2A14, FRMD4B, IL33, BTC, CRB2, RGN, CENPVL3, TNFRSF19, CCDC74B, MT3, REEP1, FAM153A, LSR, NHERF4, TRH, ASTL, TMEM158, SLC6A12, SERTM1, STYK1, NAALAD2, PLA2G2A, BEST3, C9orf50, PPP1R3C, PLLP, G0S2, PIWIL4, MISP, CPXM2, ARHGEF6, TMEM156, ZBTB7C, SELENOP, RUNX2, SBSN, NPTX2, RTN4RL2, GPR68, PSG5, PPARGC1B, SOD3, CHRDL1, LCN1, PPFIA4, SORBS1, STEAP1B, VWA5A, NDRG4, SAPCD2, ACKR2, TNNC1, SMIM24, ANKRD18B, MGAT4C, SERPINB7, HSD3B1, LRRN2, ADRA2A, PRDM11, RARRES2, TRPA1, GBP5, ASPN, IL6, ZNF782, FRMD5, CFAP58, ITIH3, PODXL, RPRM, MST1R, IL13RA2, ITM2A, WFDC1, KCNRG, ACTA2, GREM1, MYEF2, NUSAP1, MAL, LONRF2, TNIP3, MCOLN3, KRTAP1-5, TIMP1, FAIM, CLIC5, CST6, HAPLN3, GABRB1, DAW1, TMEM132B, ADH6, PFKFB4, ABCA3, PDZD2, SPOCK1, ISLR, LIN7B, MSC, DAAM2, TNFSF15, PRR16, EFCAB12, SYNM, FAM124A, RRAD, CDC20, DISC1, EPB41L4B, ITGA6, RDM1, FAM163A, REN, SOX6, NEK2, HLA-DQB1, FAM25C, CD226, GPR87, ASIC2, PDE4C, ASPNAT, GFAP, TTK, KIF14, RSPH9, KCNMB1, PLA2G5, SPTA1, NBPF4, ID1, MYO5C, SCN4B, TRIM50, NIM1K, TUBB4A, KISS1, FGFBP1, IFI44L, NDC80, TNS4, CDC25C, KLHDC7B, OCLN, GINS3, GAS2L3, FAM156A, CENPF, AHNAK2, BHMT2, AKR1C1, DCDC2, CD36, CNGB1, HLA-DRA, FDCSP, CRIP1, SEMA3D, MS4A7, KNOP1, INPP5D, ROBO4, ZSCAN31, KRT38, ROS1, ADAMTSL1, SH3TC2, NSG1, KLHL4, ZDHHC19, NCAPG, FGF9, PTPRN, LLGL2, IFITM10, TYRP1, CA9, CAMK2N2, KIF1A, KRT33B, MALL, P2RX1, TIMP3, CPA4, PTGES, FPR1, COL6A1, SULT1A2, BRINP1, FBXO2, ECM1, GATM, AP1S3, WNT7B, HTR3A, DLG2, LMOD1, NDRG1, RELN, BAALC, RCN3, CD1D, PPM1H, CDH6, OSCAR, KIF18B, SMTNL2, FBXL16, ANGPTL7, NEBL, C4BPA, DLGAP2, INAFM2, EMX1, JPH1, EVPL, CMPK2, PPP1R14A, ITIH5, NXPH4, FAM3B, COXFA4L2, MATN2, PTGFR, ERICH5, NEDD9, ACOT11, GRIK5, EXOC3L2, CAPN6, RGS22, DDIT4L, MUC16, POPDC2, TSPAN32, HTR2B, NPR3, CDH13, RAB17, STK32B, DACT3, KRT18, ACP3, PRIMA1, NR4A3, PPM1J, DEPDC1, GTSE1, NFAM1, ADD2, ALDH8A1, RASGRP1, BIRC3, KLK10, ADAMTS3, HMGA2, NXF3, SUSD2, CAMSAP3, ACHE, GREM2, LHX9, ZBED2, EGR1, SACK1A, DCHS1, WDR86, DLGAP1, CD68, MOB3B, NEFM, TENT5B, MGAT4A, ITLN1, ARHGEF16, FOLR1, COL6A3, GRM1, KCNH2, PDE4D, PRR15, SLC44A4, EPOP, STC2, GDNF, HR, MBNL3, CADM4, MANF, SYNDIG1, RASGRP4, SMPDL3B, ESRP2, C3orf80, ADAM23, ARHGEF39, HKDC1, KCND3, GPLD1, CRLF1, COLEC12, TACC2, HSD11B1, DOCK4, ARHGAP11A, STK26, TSLP, C4orf54, CD70, SERPINE1, IL1B, UCP1, MMP3, MMP17, OASL, SLFNL1, ABCG2, MCHR1, CTSE, OIP5, PRG4, MMP2, TMEM163, PSTPIP1, NELL1, IFI30, AQP1, ITGB8, EFHD1, PCDHA10, PLAAT5, TNNT2, EPB41L4A, SAA1, HMMR, TRPV6, MYO16, NCALD, CDCA3, DEPP1, ANPEP, WNT10A, LITAF, SACK1B, DHCR24, AIF1, GTPBP6, CALB2, BANK1, LOXL2, LRP1B, KRT32, DYSF, GAS1, RNFT2, COL5A3, ST14, ZFP42, SERPINF1, WFIKKN1, PAPPA2, LRP2, UPK1B, GDF6, KIF6, LIPG, LIFR, NPTX1, VSIG8, PPP1R9A, SLC2A1, GPR37, RSPO3, IL1RAP, AADAT, SGO2, LYZ, ENO2, KIF2C, IL1A, VSIG2, EPHA1, SPACDR, TNFSF9, CNTN5, CFTR, NEURL1, TMEM59L, WNT2, SPHK1, HID1, COL4A6, CSF2RA, SBK2, CPB1, KRT15, TNK1, KRT34, NTF3, ALDH1A2, FOXL2NB, ARL11, KLK5, ADORA2B, JAM2, MEX3B, PTH1R, DOK7, SLC30A2, CARNS1, ITLN2, TPD52, CLDN15, CHRNB2, DCLRE1A, RAB25, OSBPL3, CNTNAP3, AOX1, P3H3, COBL, ATOH7, IGF2, PRELP, SULT1A1, POU2AF3, ITGB6, GDF15, CCDC85B, ADGRF4, ANO9, UPK3B, SDK1, IL7R, NPIPB13, KRT80, CNKSR1, FOSL1, NRK, PAEP, NEURL1B, FBP1, TBX18, CLCA2, CCDC81, SLX1B, BICDL1, GCNT2, CDKN3, EIF3C, SEC14L6, KIRREL3, ZNF860, LMNB1, KNL1, BNIP3, ST6GAL2, OSBP2, ZNF829, SORCS2, SLC27A2, KRT7, COL6A2, TTC22, ANXA9, FXYD3, ZPLD1, PCYOX1L, PDZD4, HBD, CAMK1D, SNAI1, JUNB, HTRA3, PLEKHG3, STMN2, MUC3A, REPS2, PENK, TROAP, FAIM2, SFRP4, CCNI2, HOXD10, ILDR2, EFNA3, SPRR2F, DMTN, DPP10, IFNLR1, C4A, AK5, SYT7, BICDL2, UBXN10, TSPAN8, ESPL1, KCNE3, TGM1, SFN, CYB561A3, F5, CACNA1A, ENG, ITGA11, MOG, HBE1, RASL11A, CACNG6, C11orf96, RPS6KL1, ANOS1, MASP1, CYTL1, TNFRSF1B, MYCN, IZUMO4, TGFBI, DNAAF4, NOXO1, CLDN6, RAET1E, PLEKHA7, SLC34A2, AJAP1, PRR9, E2F8, CCDC184, ADH4, ARFGEF3, CH25H, CA12, TFPI2, PODNL1, TOP2A, CYP1A1, CCNA2, HP, GIPC2, TMEM176B, MARCO, IL22RA1, SEC14L4, IL16, KRT5, AADAC, CENPE, CXCL10, KCNK5, PNMT, MYL7, RHPN2, JCAD, FHIP1A, IL20RB, CACNG7, NIBAN1, SLC38A4, ICAM5, PRRT2, EGFL6, GPRC5A, TMEM178A, KIF20A, HHIPL2, FAM20A, KLK11, TTC9, HOXA11, IL15RA, INAVA, NRXN3, SH3BP1, P4HA1, S1PR1, ADAMTS15, C4BPB, C10orf67, VEGFA, CHD5, ADM5, PTPRQ, PM20D2, LRRC34, CTH, CCL5, GDAP1, SULT1E1
Column: 41698_2021_189_MOESM2_ESM.xlsx-CAF1_Ola_vs_CAF1_Con-Differentially_expressed_genes_in_RNA_sequencing_CAF1_Ola_vs_CAF1_Con
Caption: Supplementary Data 1

Genes (11): FRS2, C5, ABCC4, ATF2, IGFBP3, ABRAXAS1, ADORA2B, SORBS3, DCN, AAMP, IKBKG
Column: 41698_2021_189_MOESM2_ESM.xlsx-signatures_from_MSigDB-Unnamed_1
Caption: Supplementary Data 1

Genes (11): ACE, GABRA5, CHUK, ATM, AHCY, CCL1, THEM4, PAPPA, CEBPA, MYL12B, ADAMTS1
Column: 41698_2021_189_MOESM2_ESM.xlsx-signatures_from_MSigDB-Unnamed_2
Caption: Supplementary Data 1

Genes (10): ATR, NFKBIA, SFRP4, MYL9, ADAMTS1, KLB, CCL11, MAP3K1, ADIPOQ, CHUK
Column: 41698_2021_189_MOESM2_ESM.xlsx-signatures_from_MSigDB-Unnamed_3
Caption: Supplementary Data 1

Genes (11): AGT, DOK1, SORBS1, BAP1, CCL5, CCL13, RELA, COL1A2, ADIPOQ, CREB1, THBS2
Column: 41698_2021_189_MOESM2_ESM.xlsx-signatures_from_MSigDB-Unnamed_4
Caption: Supplementary Data 1

Genes (11): CCL15, DAXX, AIF1, TNF, MYL6B, MYOF, BARD1, AGT, EIF4B, CXCL13, LY86
Column: 41698_2021_189_MOESM2_ESM.xlsx-signatures_from_MSigDB-Unnamed_5
Caption: Supplementary Data 1

Genes (11): AKR1B1, EIF4E, ELK1, AIF1, IKBKB, LMOD1, RPS4Y1, CCL16, CYP19A1, CXCL14, BRCA1
Column: 41698_2021_189_MOESM2_ESM.xlsx-signatures_from_MSigDB-Unnamed_6
Caption: Supplementary Data 1

Genes (11): ITGA1, FOXP3, IL1A, AKT1, FOS, FOXF1, CCL17, BRCA2, EIF4EBP1, APEX1, CCL3
Column: 41698_2021_189_MOESM2_ESM.xlsx-signatures_from_MSigDB-Unnamed_7
Caption: Supplementary Data 1

Genes (11): IDO1, ARPC5, COL10A1, MAP3K7, GRB2, LAMA4, ALOX12, EIF4G1, CCL18, BRIP1, ITGB5
Column: 41698_2021_189_MOESM2_ESM.xlsx-signatures_from_MSigDB-Unnamed_8
Caption: Supplementary Data 1

Genes (11): MYH11, TNFRSF1B, ATP7A, AKT2, ACTG2, EMSY, CXCL2, CCL19, HRAS, IL10, ANG
Column: 41698_2021_189_MOESM2_ESM.xlsx-signatures_from_MSigDB-Unnamed_9
Caption: Supplementary Data 1

Genes (11): CCL2, CXCL3, BCL2, FGF1, APLN, APBB1IP, CDK12, TNFRSF1A, IKBKB, MYL6, LTA
Column: 41698_2021_189_MOESM2_ESM.xlsx-signatures_from_MSigDB-Unnamed_10
Caption: Supplementary Data 1

Genes (11): SERPINE1, JUN, APOD, MYLK, CHEK1, SH2D1A, CCL20, BMPR1A, PTGES, TRAF6, FGF2
Column: 41698_2021_189_MOESM2_ESM.xlsx-signatures_from_MSigDB-Unnamed_11
Caption: Supplementary Data 1

Genes (11): MAP2K1, SULF1, CCL5, CCL21, CHEK2, ACTA2, IGFBP4, BMP4, S100A8, MYD88, FGF3
Column: 41698_2021_189_MOESM2_ESM.xlsx-signatures_from_MSigDB-Unnamed_12
Caption: Supplementary Data 1

Genes (10): THBS1, MAP2K2, MSR1, FADD, FANCA, FGF4, CCL22, BMPR1A, SLC25A4, CCN3
Column: 41698_2021_189_MOESM2_ESM.xlsx-signatures_from_MSigDB-Unnamed_13
Caption: Supplementary Data 1

Genes (10): MAP2K3, TLR4, FGF5, FSCN1, CORO1B, CCL23, TNF, FANCC, CALCRL, C3AR1
Column: 41698_2021_189_MOESM2_ESM.xlsx-signatures_from_MSigDB-Unnamed_14
Caption: Supplementary Data 1

Genes (11): FANCD2, FGF6, TNFAIP3, FAP, CRK, CCL5, MAP2K4, CCL24, TLN1, RIPK1, TGM2
Column: 41698_2021_189_MOESM2_ESM.xlsx-signatures_from_MSigDB-Unnamed_15
Caption: Supplementary Data 1

Genes (11): TNFAIP3, PTGIS, NUPR1, FGF7, TPM1, CCL25, FANCI, CCN3, MAP2K5, DDR1, UNC13D
Column: 41698_2021_189_MOESM2_ESM.xlsx-signatures_from_MSigDB-Unnamed_16
Caption: Supplementary Data 1

Genes (11): VCAM1, TAB1, TPM2, CDH13, SFTPB, CCL26, FGF8, FANCL, DOCK4, ITGBL1, MAP2K6
Column: 41698_2021_189_MOESM2_ESM.xlsx-signatures_from_MSigDB-Unnamed_17
Caption: Supplementary Data 1

Genes (11): FOS, BGN, TPM3, VNN1, MRE11, FGF9, CCL27, MAP2K7, MAP3K14, CDKN1A, DOCK5
Column: 41698_2021_189_MOESM2_ESM.xlsx-signatures_from_MSigDB-Unnamed_18
Caption: Supplementary Data 1

Genes (10): IL1R1, CDKN1B, FGF10, NBN, TPM4, CCL28, MAP3K1, TGFBI, DOCK7, CXCL12
Column: 41698_2021_189_MOESM2_ESM.xlsx-signatures_from_MSigDB-Unnamed_19
Caption: Supplementary Data 1

Genes (10): FGF9, CNN1, NFKB1, NNMT, MAP3K10, FGFR1, ECM2, PALB2, CCL3, ACTG2
Column: 41698_2021_189_MOESM2_ESM.xlsx-signatures_from_MSigDB-Unnamed_20
Caption: Supplementary Data 1

Genes (10): CCL4, FOXO4, PPP2R2A, FCGR2A, MAP3K11, IRAK1, SMARCD3, VCL, COMT, FGFR3
Column: 41698_2021_189_MOESM2_ESM.xlsx-signatures_from_MSigDB-Unnamed_21
Caption: Supplementary Data 1

Genes (10): OLFM1, CALD1, TRADD, MAP3K12, CTNNB1, CCL5, PTEN, FGFR2, MS4A4A, GSTP1
Column: 41698_2021_189_MOESM2_ESM.xlsx-signatures_from_MSigDB-Unnamed_22
Caption: Supplementary Data 1

Genes (10): MAP3K13, NFKBIA, CALM1, CCN4, CCL7, RAD50, FGFR4, PPP1R15A, HAS2, CTNNBIP1
Column: 41698_2021_189_MOESM2_ESM.xlsx-signatures_from_MSigDB-Unnamed_23
Caption: Supplementary Data 1

Genes (8): COL1A2, MTOR, CX3CL1, CCL8, RAD51B, CALM2, HDAC4, MAP3K14
Column: 41698_2021_189_MOESM2_ESM.xlsx-signatures_from_MSigDB-Unnamed_24
Caption: Supplementary Data 1

Genes (9): CCN2, MS4A6A, GAB1, CYBA, IGF1, CKLF, CALM3, RAD51C, MAP3K2
Column: 41698_2021_189_MOESM2_ESM.xlsx-signatures_from_MSigDB-Unnamed_25
Caption: Supplementary Data 1

Genes (7): EDNRA, IGFBP3, DDX39B, RAD51D, MAP3K3, CX3CL1, FGF20
Column: 41698_2021_189_MOESM2_ESM.xlsx-signatures_from_MSigDB-Unnamed_26
Caption: Supplementary Data 1

Genes (8): CXCL1, IGFBP5, MAP3K4, FGF22, RAD54B, IER3, VCAM1, DNMT1
Column: 41698_2021_189_MOESM2_ESM.xlsx-signatures_from_MSigDB-Unnamed_27
Caption: Supplementary Data 1

Genes (8): MAP3K5, EDN1, ILK, GRB2, NOTCH3, ADGRA2, CXCL10, RAD54L
Column: 41698_2021_189_MOESM2_ESM.xlsx-signatures_from_MSigDB-Unnamed_28
Caption: Supplementary Data 1

Genes (7): ID1, CXCL11, EGFR, EEF2K, SCUBE2, MAP3K6, IQGAP1
Column: 41698_2021_189_MOESM2_ESM.xlsx-signatures_from_MSigDB-Unnamed_29
Caption: Supplementary Data 1

Genes (7): ITGA2, ELANE, PIK3R4, AIF1, LUM, MAP3K7, CXCL12
Column: 41698_2021_189_MOESM2_ESM.xlsx-signatures_from_MSigDB-Unnamed_30
Caption: Supplementary Data 1

Genes (7): TPM1, HEPH, MAP3K8, EREG, CXCL13, INS, ITGB3
Column: 41698_2021_189_MOESM2_ESM.xlsx-signatures_from_MSigDB-Unnamed_31
Caption: Supplementary Data 1

Genes (7): LUM, INSR, ERN1, LPAR1, CXCL14, RGS2, MAP3K9
Column: 41698_2021_189_MOESM2_ESM.xlsx-signatures_from_MSigDB-Unnamed_32
Caption: Supplementary Data 1

Genes (7): IRS1, LRP1, PTGER3, CXCL16, FGF2, MAP4K1, H2AC18
Column: 41698_2021_189_MOESM2_ESM.xlsx-signatures_from_MSigDB-Unnamed_33
Caption: Supplementary Data 1

Genes (7): COL6A1, PDE3B, CXCL2, MAP4K2, RUNX1T1, MDM2, FGF9
Column: 41698_2021_189_MOESM2_ESM.xlsx-signatures_from_MSigDB-Unnamed_34
Caption: Supplementary Data 1

Genes (7): MAP4K3, PRKAG2, CXCL3, CDH5, FGFR2, MEF2C, THBS2
Column: 41698_2021_189_MOESM2_ESM.xlsx-signatures_from_MSigDB-Unnamed_35
Caption: Supplementary Data 1

Genes (6): PIK3R5, PDPK1, MAP4K4, TSC22D3, FOXJ2, CXCL5
Column: 41698_2021_189_MOESM2_ESM.xlsx-signatures_from_MSigDB-Unnamed_36
Caption: Supplementary Data 1

Genes (6): FOXP1, CAB39, GUCY1A2, MAP4K5, CXCL6, RAMP3
Column: 41698_2021_189_MOESM2_ESM.xlsx-signatures_from_MSigDB-Unnamed_37
Caption: Supplementary Data 1

Genes (6): CXCL8, MAPK1, PIK3C3, LDB2, GNAI2, RGS1
Column: 41698_2021_189_MOESM2_ESM.xlsx-signatures_from_MSigDB-Unnamed_38
Caption: Supplementary Data 1

Genes (6): PIK3CA, TPM2, MAPK10, COX7A1, GNAI3, CXCL9
Column: 41698_2021_189_MOESM2_ESM.xlsx-signatures_from_MSigDB-Unnamed_39
Caption: Supplementary Data 1

Genes (6): PIK3CB, PF4, GPER1, MAPK11, VCAN, EDIL3
Column: 41698_2021_189_MOESM2_ESM.xlsx-signatures_from_MSigDB-Unnamed_40
Caption: Supplementary Data 1

Genes (6): PIK3R1, XCL1, DDR2, GSTP1, ACTA2, MAPK12
Column: 41698_2021_189_MOESM2_ESM.xlsx-signatures_from_MSigDB-Unnamed_41
Caption: Supplementary Data 1

Genes (6): PIK3R2, MAPK13, FCGR2B, HBEGF, IGFBP7, XCL2
Column: 41698_2021_189_MOESM2_ESM.xlsx-signatures_from_MSigDB-Unnamed_42
Caption: Supplementary Data 1

Genes (5): PRKAG3, MAPK14, HDAC4, PLPPR4, BASP1
Column: 41698_2021_189_MOESM2_ESM.xlsx-signatures_from_MSigDB-Unnamed_43
Caption: Supplementary Data 1

Genes (5): COL15A1, MAPK3, TLR9, HES5, CCL4
Column: 41698_2021_189_MOESM2_ESM.xlsx-signatures_from_MSigDB-Unnamed_44
Caption: Supplementary Data 1

Genes (5): AOC3, MAPK4, SULF1, PPM1A, HMGCR
Column: 41698_2021_189_MOESM2_ESM.xlsx-signatures_from_MSigDB-Unnamed_45
Caption: Supplementary Data 1

Genes (5): HMOX1, LOX, STRADB, ITIH3, MAPK6
Column: 41698_2021_189_MOESM2_ESM.xlsx-signatures_from_MSigDB-Unnamed_46
Caption: Supplementary Data 1

Genes (5): HPGD, PIM2, PRKAA1, MAPK7, FMO1
Column: 41698_2021_189_MOESM2_ESM.xlsx-signatures_from_MSigDB-Unnamed_47
Caption: Supplementary Data 1

Genes (5): PRKG1, MAPK8, PRKAA2, NR4A2, HTR1B
Column: 41698_2021_189_MOESM2_ESM.xlsx-signatures_from_MSigDB-Unnamed_48
Caption: Supplementary Data 1

Genes (5): PLXDC1, MAPK9, PRKAB1, GABBR2, ID2
Column: 41698_2021_189_MOESM2_ESM.xlsx-signatures_from_MSigDB-Unnamed_49
Caption: Supplementary Data 1

Genes (5): PRKAB2, VSIG4, MAPKAPK2, IFNG, IER2
Column: 41698_2021_189_MOESM2_ESM.xlsx-signatures_from_MSigDB-Unnamed_50
Caption: Supplementary Data 1

Genes (5): PRKAG1, CXCL1, COL6A3, IGF1, MAPKAPK3
Column: 41698_2021_189_MOESM2_ESM.xlsx-signatures_from_MSigDB-Unnamed_51
Caption: Supplementary Data 1

Genes (5): SGCD, IGFBP3, RPTOR, MAPKAPK5, MICAL2
Column: 41698_2021_189_MOESM2_ESM.xlsx-signatures_from_MSigDB-Unnamed_52
Caption: Supplementary Data 1

Genes (5): COL3A1, MAX, SPTBN1, TRIB3, IGFBP5
Column: 41698_2021_189_MOESM2_ESM.xlsx-signatures_from_MSigDB-Unnamed_53
Caption: Supplementary Data 1

Genes (5): SPARC, F13A1, RHEB, IL10, MKNK1
Column: 41698_2021_189_MOESM2_ESM.xlsx-signatures_from_MSigDB-Unnamed_54
Caption: Supplementary Data 1

Genes (5): LOXL1, OLFML1, RPS6, MKNK2, IL12A
Column: 41698_2021_189_MOESM2_ESM.xlsx-signatures_from_MSigDB-Unnamed_55
Caption: Supplementary Data 1

Genes (5): MYC, RPS6KB1, IL12B, IGSF6, COL6A3
Column: 41698_2021_189_MOESM2_ESM.xlsx-signatures_from_MSigDB-Unnamed_56
Caption: Supplementary Data 1

Genes (5): MLST8, COMP, NFKB1, IL6, IL13
Column: 41698_2021_189_MOESM2_ESM.xlsx-signatures_from_MSigDB-Unnamed_57
Caption: Supplementary Data 1

Genes (5): IL18, GIMAP5, STK11, PAK1, FOSB
Column: 41698_2021_189_MOESM2_ESM.xlsx-signatures_from_MSigDB-Unnamed_59
Caption: Supplementary Data 1

Genes (6): TSC1, TMSB4X, ABCA6, IL6, PAK2, MYOCD
Column: 41698_2021_189_MOESM2_ESM.xlsx-signatures_from_MSigDB-Unnamed_60
Caption: Supplementary Data 1

Genes (5): NDRG4, TSC2, RAC1, IL6R, ITGAM
Column: 41698_2021_189_MOESM2_ESM.xlsx-signatures_from_MSigDB-Unnamed_61
Caption: Supplementary Data 1

Genes (5): CLEC7A, IRAK4, NR4A3, RELA, FGF23
Column: 41698_2021_189_MOESM2_ESM.xlsx-signatures_from_MSigDB-Unnamed_64
Caption: Supplementary Data 1

Genes (5): ITGA2, ASPN, RIPK1, CAB39L, NRP1
Column: 41698_2021_189_MOESM2_ESM.xlsx-signatures_from_MSigDB-Unnamed_65
Caption: Supplementary Data 1

Genes (5): RPS6KA1, LRRC15, P2RY6, JAK2, IRS2
Column: 41698_2021_189_MOESM2_ESM.xlsx-signatures_from_MSigDB-Unnamed_66
Caption: Supplementary Data 1

Genes (5): JUN, PAK1, RPS6KA2, FGF18, ERG
Column: 41698_2021_189_MOESM2_ESM.xlsx-signatures_from_MSigDB-Unnamed_67
Caption: Supplementary Data 1

Genes (5): PARVA, KLF4, FGF17, RPS6KA3, CD86
Column: 41698_2021_189_MOESM2_ESM.xlsx-signatures_from_MSigDB-Unnamed_68
Caption: Supplementary Data 1

Genes (5): PDGFA, RPS6KA4, STRADA, TRAT1, LDLRAP1
Column: 41698_2021_189_MOESM2_ESM.xlsx-signatures_from_MSigDB-Unnamed_69
Caption: Supplementary Data 1

Genes (5): PDGFB, RPS6KA5, COL8A2, KL, MAP3K5
Column: 41698_2021_189_MOESM2_ESM.xlsx-signatures_from_MSigDB-Unnamed_70
Caption: Supplementary Data 1

Genes (5): TCF21, PDGFD, RPS6KB1, MDM2, FGF19
Column: 41698_2021_189_MOESM2_ESM.xlsx-signatures_from_MSigDB-Unnamed_71
Caption: Supplementary Data 1

Paper: PMC8190269
